Gene lists read by software from the paper's tables and supplementary files (Rummagene). Names were converted to human gene symbols, whatever the organism studied; row order is not kept.

Genes (1079): A4GALT ABAT ABCA1 ABCA5 ABCA7 ABCC2 ABCD4 ABHD14B ABTB1 ACAP1 ACCS ACE2 ACOT11 ACP3 ACVR1B ADAM28 ADAMTS4 ADARB1 ADGRB2 ADGRG1 ADGRL1 AGA AGBL2 AGBL5 AGPAT3 AGRN AHCYL2 AIF1L AIG1 AK8 AKAP12 ALDOB ALDOC ALOX5 ALPL AMBRA1 AMIGO1 AMT ANGEL1 ANKRD6 ANO9 ANTXR1 ANXA5 APCDD1 APLP1 APMAP APOBEC1 APP ARHGEF10L ARHGEF25 ARL14EP ARL16 ARL4C ARMC3 ARMCX5 ARRDC2 ARRDC3 ARRDC4 ARSA ARSD ARSK ASB15 ASB9 ASS1 ATAT1 ATG10 ATG13 ATG14 ATG2A ATOSA ATP1A1 ATP8A1 ATP9A ATXN7L1 AXIN2 AZIN2 B3GALT4 B4GAT1 BACE1 BAHCC1 BAZ2B BBOF1 BBS12 BBS4 BCAS1 BCAS4 BCL2L14 BCORL1 BDH2 BEND6 BICC1 BICD1 BLNK BLTP1 BMAL2 BMF BNIP3 BPHL BPI BSG BST2 C1R C1RL C1S C3 CA11 CA2 CABP7 CACNB3 CADM1 CADPS2 CALCOCO1 CALHM2 CAMK1D CARF CASTOR1 CATSPERG CCDC107 CCDC148 CCDC157 CCDC158 CCDC160 CCDC181 CCDC186 CCDC191 CCDC30 CCDC57 CCNDBP1 CCNG2 CCPG1 CCS CD74 CD82 CDC14A CDH16 CDKL4 CELSR1 CELSR2 CEMIP2 CEND1 CEP19 CEP250 CERKL CES2 CFAP119 CFAP126 CFAP210 CFAP221 CFAP69 CFAP70 CFAP91 CFD CFTR CHD2 CHD6 CHKA CHN2 CHRM4 CHRNB4 CHST1 CHST4 CIMAP1B CITED2 CLCN2 CLCN4 CLDN10 CLDN19 CLDN2 CLHC1 CLIC4 CLK1 CLMN CLTRN CLU COL11A2 COL21A1 COL4A1 COL4A2 COPZ2 CPAMD8 CPE CPEB4 CREB3L1 CREB5 CREBL2 CREBRF CRIM1 CROCC CRY2 CSPP1 CTDSP2 CTSF CTSH CTSS CTTNBP2 CUBN CUL7 CUX1 CYB561D1 CYBRD1 CYP27A1 CYP39A1 DAB2 DAB2IP DACH1 DAW1 DBN1 DBP DCDC2 DDAH2 DDO DDX60 DECR1 DENND2A DENND2B DENND5A DEPDC7 DEPTOR DGAT2 DHDH DHRS11 DHRS3 DHX40 DHX58 DIS3L2 DLEC1 DLG2 DLL4 DNAAF1 DNAH11 DNAI4 DNAI7 DNAJB13 DNAJB4 DNAJB5 DNAJC12 DNAL1 DNAL4 DOCK11 DPP7 DPYD DRC1 DRC2 DRC3 DRC9 DTX4 DUSP16 DUSP18 DUSP22 DUSP23 DUSP26 DYNC2H1 DYNC2I1 DYNLRB2 DYNLT4 DYRK1B DYRK3 DYSF EBPL ECH1 ECM2 EFCAB6 EFEMP1 EFHC1 EFNA4 EGF EGFL7 EGLN3 ELL3 EML1 EMX2 ENOSF1 ENOX2 ENPP5 EPB41L4A EPHX1 EPHX2 EPM2A EPOR ERBB2 ERBB4 ERICH5 ERO1B EVA1B EVC EVC2 EVI5L EVL EVPL EXD1 EXD3 EZH1 FAM107A FAM110B FAM117B FAM131A FAM131B FAM13A FAM161B FAM168A FAM171A2 FAM234B FAM78A FAM8A1 FARP1 FAXDC2 FBLIM1 FBLN5 FBP1 FBXL2 FBXL20 FBXL4 FBXO15 FBXO2 FBXO25 FBXO32 FBXO8 FBXW9 FCGRT FCHSD1 FGF1 FGFR2 FGFR3 FGGY FHIT FIBCD1 FKBP14 FLOT1 FLRT3 FLYWCH2 FMO5 FNBP1 FNDC3B FOXJ1 FOXO4 FRAS1 FUOM FUZ FYCO1 FYN FZD4 GABARAPL1 GABARAPL2 GABBR1 GABRA3 GADD45G GALK1 GALNS GALNT11 GALNT12 GALNT16 GAMT GANC GAREM2 GARIN5A GBA1 GCGR GDF11 GDF9 GFOD2 GGA2 GJB1 GLIS2 GLIS3 GNA14 GNB5 GNG7 GOLIM4 GPC4 GPLD1 GPR108 GPR137B GPR176 GPT GRB7 GTF3C1 GUCA2A H6PD HABP2 HAS3 HBP1 HCFC1R1 HDAC11 HDAC5 HDAC6 HECW1 HFE HKDC1 HLF HMGCL HMGCS2 HNF1A HNF1B HNF4A HNF4G HOGA1 HOMER3 HOMEZ HOXA3 HOXB13 HOXB2 HOXB8 HOXC5 HPCAL4 HPGD HSD17B14 HSPB1 HTR3B HTR7 HVCN1 HYKK IDUA IFFO1 IFI44 IFI44L IFIT2 IFNE IFNLR1 IFT122 IFT172 IFT27 IFT38 IFT43 IFT56 IFT80 IFT81 IGDCC3 IGF2 IGFBP4 IGFBP7 IKZF2 IL1R1 ILDR1 INCA1 INPP5E IQCE IQSEC1 IRF9 IRX3 IRX5 ISCA1 ITGA1 ITGB8 ITM2C IVNS1ABP IZUMO4 JARID2 JAZF1 JCHAIN KALRN KANK1 KANSL1L KASH5 KAT2B KATNAL1 KATNIP KAZN KCNK5 KCP KDM3A KDM5B KDM7A KHK KIAA0319L KIAA0825 KIAA1614 KIAA1755 KIAA1958 KIDINS220 KIF12 KIF13B KIF27 KIF9 KIFC2 KLC3 KLC4 KLF11 KLF9 KLHL14 KLHL24 L3MBTL1 LAMP2 LBH LBX2 LCAT LGALS2 LGALSL LIMD2 LIMK2 LMF1 LMNTD2 LOXL3 LPCAT2 LRAT LRFN3 LRGUK LRP1 LRP3 LRPAP1 LRRC46 LRRC49 LRRC71 LRRC73 LRRIQ1 LRRK2 LRTOMT LSAMP LTBP2 LTBP3 LY6E MAB21L3 MACROD1 MAGIX MAK MAN1C1 MAN2A2 MAN2C1 MAP1A MAP3K1 MAP4K1 MAP4K3 MAP4K5 MAP7D2 MAPK15 MAPRE3 MARCHF8 MB21D2 MBTD1 MCCD1 MCOLN1 MDH1B MEF2B MEIS3 MFAP3L MGAT3 MGMT MIB2 MINDY2 MKS1 MLF1 MLXIPL MME MMP14 MMRN2 MNS1 MOK MORN5 MPPE1 MTARC2 MTFR1L MTMR10 MTSS1 MX1 MXD4 MYH14 MYH7B MYLIP MYO1B MYO1D MYO5C MYO7B MYORG MYRF MZF1 NAPRT NAT14 NAV1 NBEA NBR1 NCKAP5L NCOA1 NCOA2 NDRG2 NECAB3 NEK10 NEK11 NENF NEO1 NFAT5 NFATC1 NFATC4 NFE2L1 NHERF4 NICN1 NIPAL3 NIPSNAP1 NISCH NIT2 NMB NMNAT2 NOL4L NOP53 NOTCH3 NPAS2 NPC2 NPDC1 NPHP4 NPR1 NR1H4 NR3C1 NREP NRP1 NSUN7 NTN4 NUDT13 NUDT2 NUDT8 NUPR2 NXPH3 NYAP1 NYNRIN OAS3 OCIAD2 ODAD3 ONECUT1 OPHN1 ORAI2 ORC3 OSBPL1A OSCP1 OTUB2 OTX1 P2RY14 P4HTM PALM PAPOLG PARD3B PARP15 PAX8 PBXIP1 PCBD1 PCDH7 PCGF2 PCMTD1 PCMTD2 PCSK4 PCSK5 PCTP PCYOX1L PDCD4 PDE1A PDE7B PDE9A PDGFC PDGFD PDK3 PDK4 PDZK1IP1 PEBP4 PELI3 PEPD PEX10 PEX11G PEX26 PFKL PGAP3 PHC1 PHKA1 PIGL PIGR PIH1D2 PIK3IP1 PITX1 PITX2 PKD2 PKHD1 PKLR PLA2G6 PLAG1 PLBD2 PLCXD1 PLCXD3 PLD3 PLEKHA1 PLEKHA2 PLEKHA7 PLEKHB1 PLEKHG1 PLEKHH1 PLEKHH2 PLPP3 PM20D2 PNPLA7 PNPO PNRC1 PODN POFUT4 POU2AF1 POU2AF3 PPCDC PPIP5K1 PPM1N PPP1R12B PPP1R14A PPP1R1B PPP1R3C PPP2R5A PPT2 PRAM1 PROB1 PROCA1 PROM1 PROSER2 PRR15L PRRG1 PRSS8 PSD PTGER4 PTOV1 PTP4A3 PTPN14 PTPRJ PTPRS PXDC1 PYGL RAB11FIP4 RAB17 RAB26 RAB36 RALGAPA2 RALGPS1 RANBP3L RARRES1 RARS2 RASL11A RASSF10 RASSF9 RBM5 RBPMS2 RCAN1 RDH10 RDH5 RELT RENBP REPS2 RERG RETREG3 RFX3 RGL1 RGS11 RGS22 RHPN1 RIBC1 RIIAD1 RIMBP2 RIPOR2 RIPPLY1 RLBP1 RNASE4 RNASEL RNF128 RNF212B RNF39 ROM1 ROPN1L RPGR RPGRIP1L RPH3AL RPS6KL1 RSBN1 RSPH14 RSPH3 RSPH9 RSRP1 RTP2 RUNDC3B RUNX1 RWDD2A RXRB S100A8 SACK1E SAMD11 SCAND1 SCARB2 SCG3 SCG5 SCMH1 SCNN1A SCNN1B SCP2 SCRN2 SCTR SDC3 SECISBP2L SEMA3B SEMA4B SEMA4D SEMA4G SEMA5A SEMA6B SEMA6C SEPTIN5 SERHL2 SERPINF2 SFTPD SGSH SH2D3A SHLD2 SHROOM1 SHROOM4 SIAE SIDT2 SLC10A2 SLC12A2 SLC15A2 SLC16A12 SLC16A13 SLC16A2 SLC16A4 SLC1A7 SLC22A11 SLC22A2 SLC23A1 SLC25A21 SLC25A23 SLC26A1 SLC26A11 SLC27A1 SLC27A3 SLC2A12 SLC2A9 SLC33A2 SLC35E4 SLC37A4 SLC38A3 SLC39A4 SLC41A3 SLC43A2 SLC44A3 SLC44A4 SLC46A3 SLC49A4 SLC51B SLC6A12 SLC6A6 SLC8B1 SLC9A9 SLIT2 SLIT3 SMAD3 SMARCA2 SMARCD3 SMIM14 SMIM3 SMTNL2 SNCG SNX29 SNX32 SOCS3 SORD SORL1 SPA17 SPAG6 SPARCL1 SPATA17 SPATA24 SPESP1 SPHK1 SPRY1 SPSB3 SRCIN1 SRD5A1 SSC5D SSPN ST3GAL6 STAT3 STEAP3 STMN3 STXBP4 SUOX SUSD6 SWT1 SYNE1 SYNE2 SYNGAP1 SYT11 SYT13 SYTL2 TACC1 TAF9B TAPBP TBC1D4 TBCK TBKBP1 TBXAS1 TCAP TCEA2 TCN2 TCP11 TCP11L1 TCP11L2 TCTN2 TDRP TEF TEKT1 TENM4 TEP1 TESK2 TEX26 TEX9 TFCP2L1 TFEB TGFBR3 TIGD4 TIGD5 TIGD6 TJP3 TKFC TLE2 TLE3 TMBIM6 TMC4 TMEM140 TMEM150A TMEM164 TMEM17 TMEM171 TMEM184A TMEM200A TMEM222 TMEM229B TMEM234 TMEM237 TMEM240 TMEM25 TMEM37 TMEM38A TMEM42 TMEM50A TMEM59 TMEM59L TMEM64 TMEM74 TMPRSS12 TMUB2 TNFRSF11A TNIK TNIP3 TNK2 TNNI3 TNS1 TNS2 TOM1L1 TP53I3 TP53INP1 TPGS1 TPP1 TPST1 TRAFD1 TRIL TRIM9 TRMO TRPC1 TRPM3 TRPM8 TSC22D3 TSGA10 TSHZ1 TSNAXIP1 TSPAN1 TSPAN33 TSPAN5 TSPYL5 TST TTC22 TTC23L TTC38 TTC8 TUBA8 TWSG1 TXNIP UBAP1L UBE2H UBE2L6 UBTD1 UBXN10 UBXN11 UCKL1 UNC119 UNC13B UNC5CL USE1 USH1C USP11 USP49 USP54 UVRAG VASN VCAN VEGFA VILL VLDLR VMO1 VNN1 VPS13B VPS37D VRK3 VSIG10L VWA1 VWA2 VWA3A WASL WBP2 WDPCP WDR19 WDR93 WIPI1 WLS WNT2 WNT5B WNT9A XKR8 XPR1 YBX2 YPEL1 YPEL2 YPEL3 YPEL4 YPEL5 ZBTB20 ZBTB25 ZBTB37 ZBTB4 ZBTB47 ZBTB7C ZC2HC1C ZC3H6 ZCWPW2 ZDHHC1 ZDHHC15 ZER1 ZFP62 ZHX1 ZHX2 ZHX3 ZKSCAN5 ZKSCAN8 ZMYND10 ZNF12 ZNF180 ZNF189 ZNF2 ZNF214 ZNF219 ZNF227 ZNF260 ZNF287 ZNF292 ZNF304 ZNF329 ZNF331 ZNF333 ZNF35 ZNF383 ZNF395 ZNF467 ZNF484 ZNF510 ZNF527 ZNF572 ZNF575 ZNF582 ZNF606 ZNF618 ZNF629 ZNF688 ZNF697 ZNF699 ZNF703 ZNF782 ZNF789 ZNF790 ZNF81 ZNF821 ZNF827 ZPLD1 ZSCAN2 ZSCAN30 ZSWIM4
Column: mmc5.xlsx-Table_S4-Table_S4A_Differentially_expressed_genes_by_DEseq_analysis_related_to_Figure_4A
Caption: genes with FPKM >1 in at least one sample. Among ∼2,000 DE genes found (**Table S4**)  Table S4. Differential Expression Results for WT and AVL9- or DENND5A-KD Cells, Related to Figure 4

Genes (700): ABCC4 ABCE1 ABRACL ACLY ACOT7 ACSL1 ACTR3 ADGRE5 ADRA1B AEN AFG2A ALDH18A1 ALDH1L2 ALYREF AMD1 ANAPC1 ANAPC7 ANKLE1 ANKRD13B ANLN ANXA1 ARF6 ARHGAP11A ARHGEF26 ARHGEF39 ARMC6 ASNS ASPM ATAD2 ATAD5 ATIC ATP10A ATP8B4 AUNIP AURKA AURKB B3GALT5 BAK1 BAMBI BATF3 BCAT1 BCL2L15 BIRC5 BLM BLVRA BLVRB BMP4 BORA BRCA1 BRIP1 BRIX1 BUB1 BUB1B BYSL C1QBP CAP2 CAVIN3 CCDC150 CCDC86 CCL2 CCNA2 CCNB2 CCNB3 CCND2 CCNE1 CCNF CCT2 CCT4 CCT5 CCT6A CCT8 CD38 CD40 CD55 CDC16 CDC20 CDC25A CDC25C CDC34 CDC45 CDC6 CDC7 CDCA2 CDCA3 CDCA4 CDCA5 CDCA7L CDCA8 CDK1 CDK2AP1 CDK4 CDKN1A CDKN3 CDR2 CDT1 CENPA CENPE CENPH CENPI CENPK CENPL CENPM CENPN CENPO CENPP CENPQ CENPU CENPW CEP128 CEP152 CEP55 CEP72 CHAF1A CHAF1B CHEK1 CHEK2 CHORDC1 CHTF18 CIDEC CIP2A CIT CKAP2L CKAP4 CKS2 CLSPN CMSS1 COL9A2 COTL1 CPAP CRELD2 CSE1L CTBS CTH CTPS1 CTSE CWF19L1 CXCL10 CYCS CYP1A1 CYP51A1 CYRIB DAZAP1 DBF4 DBR1 DCK DCLRE1B DDIAS DDX18 DDX21 DDX27 DDX39A DDX46 DDX49 DDX55 DEPDC1 DHCR24 DHODH DHRS9 DHTKD1 DHX15 DHX33 DIAPH3 DLGAP5 DNA2 DNMT1 DNPH1 DOCK4 DOLPP1 DPH3 DPP9 DPYSL3 DSG3 DTL DUS3L DUSP2 E2F2 E2F7 E2F8 EAF2 ECE2 ECT2 EDIL3 EFNB2 EHD4 EIF2B1 EIF2S1 EIF3B ELAC2 ELOVL4 EMC8 EME1 ENOPH1 EPHB2 ERI1 ESCO2 ESPL1 ETV4 EVA1C EVI2B EXO1 EXOSC8 EZH2 F3 FANCA FANCB FANCC FANCD2 FANCI FAR1 FAR2 FARSA FASN FBL FBLN1 FBXO27 FBXO5 FDFT1 FEN1 FKBP11 FKBP4 FOXM1 FOXRED1 FRMD3 FSTL3 FTSJ3 FUS FXYD5 G3BP1 G6PD GABBR2 GALE GAR1 GAS2 GAS2L3 GCAT GCLC GCLM GEM GEN1 GINS2 GINS4 GJB3 GMNN GNL3 GPAT3 GPATCH4 GPD1L GPR68 GPRC5A GPSM2 GPX2 GRWD1 GSPT1 GTF2A2 GTPBP8 GTSE1 HASPIN HAUS5 HAUS6 HAUS7 HAUS8 HELLS HEPH HGH1 HJURP HK2 HMGA1 HMGB1 HMGB2 HMGCR HMMR HMOX1 HNRNPA2B1 HNRNPD HNRNPH1 HNRNPM HOOK1 HOXB9 HPDL HR HSPD1 HUS1 HYCC1 ID3 IDI1 IFRD1 IGF2BP1 IL13RA2 IL15RA IL17RD IL1RN IL33R ILF2 INCENP INHBA IQGAP3 ISG20L2 ITGB1BP1 JPH1 KCNAB2 KCTD9 KIF11 KIF14 KIF15 KIF18A KIF18B KIF20A KIF20B KIF22 KIF23 KIF2C KIF5B KIFC1 KITLG KNSTRN KNTC1 KPNB1 KRT10 LARP4 LDLR LETM1 LGALS3 LIG1 LIPG LMCD1 LONRF3 LPAR5 LRFN4 LRP8 LRR1 LRRC59 LSM4 LSM5 LSM7 LYAR MAD2L1 MALL MANF MAP2K3 MAPK6 MASTL MCM10 MCM2 MCM3 MCM4 MCM5 MCM6 MCM7 MDFI MDGA1 MED28 MELK MFSD2A MIS18A MIS18BP1 MKI67 MMS22L MND1 MPHOSPH10 MPV17L2 MRM1 MRPL35 MRPL46 MRPL51 MRPS10 MRPS12 MSH2 MTBP MTFR2 MTHFD1L MTMR2 MTX1 MYB MYBBP1A MYBL1 MYBL2 MYC MYO19 MZT1 N4BP3 NAA15 NAA25 NAT10 NAV2 NCAPD2 NCAPD3 NCAPG NCAPG2 NCAPH NDC1 NDC80 NDNF NDUFAF4 NEK2 NETO2 NFKBIA NIFK NIP7 NKAIN1 NKRF NLE1 NOB1 NOC4L NOL6 NOL7 NOLC1 NOP16 NOP2 NOP56 NOP58 NQO1 NRG1 NRP2 NUCLEOLIN NUDT1 NUDT19 NUF2 NUFIP1 NUMBL NUP107 NUP155 NUP160 NUP205 NUP35 NUP43 NUP85 NUP93 NUSAP1 NXF1 ODC1 OIP5 ORC1 ORC6 OTUD6B OVOL1 P4HA3 PA2G4 PABIR2 PABPC4 PAK1IP1 PALB2 PALLD PANX1 PANX2 PARPBP PAX9 PCNA PCSK6 PDE12 PDSS1 PES1 PFDN4 PFKP PHLDA1 PINX1 PIR PITRM1 PLA2G3 PLK1 PLK2 PLK3 PLK4 PMAIP1 PMPCA PNO1 POC1A POLA1 POLA2 POLD1 POLE POLE3 POLR1A POLR1B POLR1F POLR1G POLR3D POLR3F POLR3K POP1 POP5 PPA1 PPARGC1B PPAT PPID PPIH PRC1 PRDM1 PRELID3B PRIM2 PRMT1 PRMT5 PROCR PRPF4 PRR11 PRSS23 PRTFDC1 PSAT1 PSMC3IP PSMD1 PSMD11 PTGER2 PTGR1 PTGS2 PTMA PUM3 PUSL1 PVR PWP1 PYCR1 RAB31 RACGAP1 RAD1 RAD18 RAD51 RAD51AP1 RAD54B RAD54L RAD9A RALA RAN RANBP1 RANGAP1 RASSF1 RASSF4 RASSF7 RBM28 RBM44 RBM8A RCC1 RDH13 RFC2 RFC3 RFC4 RFC5 RHBDF2 RHEBL1 RIMKLA RIOK1 RIPK2 RMI2 RNASEH2B RP9 RPA2 RPF2 RPL22L1 RPUSD3 RRM1 RRP1B RRP7A RRS1 RSL1D1 RSPH6A RTKN2 RUVBL2 RWDD4 SACK1D SACS SAE1 SAPCD2 SASS6 SCGB1A1 SDAD1 SEMA3C SERPINB5 SERPINE2 SFN SHCBP1 SHMT2 SKA3 SKP2 SLC11A1 SLC16A14 SLC16A6 SLC19A2 SLC20A1 SLC25A19 SLC25A32 SLC25A38 SLC25A5 SLC30A9 SLC37A2 SLC38A1 SLC7A11 SLC7A5 SMC1A SMC2 SMC4 SNAI1 SNAPC2 SNRPA1 SNRPD1 SNRPG SNX25 SOCS2 SPC24 SPC25 SPDL1 SPINK6 SPSB4 SRM SRRT SRSF1 SRSF2 SRSF3 SRSF7 SRXN1 SSB STIL STMN1 SUV39H1 SYNCRIP TAF9 TAGLN2 TBCE TBX2 TCERG1 TCF19 TCOF1 TCP1 TDG TEX30 TFB1M TGFBI THOC1 THOP1 TICRR TIGAR TIMM10 TIMM44 TIMM50 TIMM8A TIMM8B TIPIN TK1 TKT TLCD1 TMEM183A TMEM40 TMEM41A TMPO TNFAIP3 TOMM40 TONSL TOP2A TOPBP1 TP53 TPX2 TRA2B TRAIP TREML2 TRIB3 TRIM35 TRIP13 TROAP TRPT1 TSEN54 TTK TTLL12 TUBB TUBB4B TUBB6 TXNL4A TXNRD1 TYMS UBA2 UBASH3B UBE2C UBE2S UCHL1 UCK2 UGT1A6 UHRF1 UMPS UNG USP39 UTP15 VDAC1 VIM VRK1 WDHD1 WDR12 WDR36 WDR4 WDR43 WDR46 WDR62 WDR74 XRCC2 YARS2 YWHAH ZDHHC13 ZDHHC7 ZFAND2A ZNF367 ZNF593 ZNF789 ZPR1 ZW10 ZWILCH ZWINT
Column: mmc5.xlsx-Table_S4-Unnamed_1
Caption: genes with FPKM >1 in at least one sample. Among ∼2,000 DE genes found (**Table S4**)  Table S4. Differential Expression Results for WT and AVL9- or DENND5A-KD Cells, Related to Figure 4

Genes (1103): A4GALT AAMDC ABAT ABCA1 ABCA5 ABCA7 ABCC2 ABCD4 ABHD1 ABHD10 ABHD14B ABTB1 ACAP1 ACBD4 ACCS ACE2 ACOT12 ACOT6 ACOT8 ACVR1B ADAM28 ADAM33 ADARB1 ADGRB2 ADGRG3 ADGRL1 AGA AGBL2 AGBL5 AGPAT3 AGR2 AHCYL2 AIG1 AK8 AKAP7 AKIRIN2 ALDH1A1 ALDOB ALDOC ALKBH6 ALOX5 ALPL AMIGO1 AMT ANGEL1 ANGPTL6 ANKRD53 ANKRD6 ANO9 ANTXR1 ANXA5 AP4M1 APBB3 APEH APLP1 APOBEC1 APOM AQP11 ARF5 ARG2 ARHGEF10L ARL14EP ARL16 ARL3 ARL4C ARMC3 ARMCX5 ARRDC3 ARRDC4 ARSD ARSK ASB15 ASB9 ASIC3 ASS1 ATAT1 ATG10 ATOSA ATP2A1 ATRAID ATXN7L1 ATXN7L2 AXIN2 AZIN2 B3GALNT1 B3GALT4 B4GAT1 BAD BAHCC1 BBOF1 BBS12 BBS4 BCAS4 BCL2L14 BDH2 BGLAP BICD1 BLNK BLOC1S1 BMF BPHL BPI BSG BTD BTF3L4 BTN1A1 C1R C1RL C1S C3 CA11 CA2 CA9 CACFD1 CADM1 CADPS2 CALCOCO1 CAPN13 CARD19 CARF CASTOR1 CATSPERG CBY1 CCDC107 CCDC148 CCDC157 CCDC158 CCDC160 CCDC181 CCDC186 CCDC191 CCDC28A CCDC30 CCDC57 CCNDBP1 CCNG2 CCPG1 CCS CD59 CD82 CDC14A CDC26 CDH16 CDK10 CDKL4 CDKN1B CDPF1 CELSR1 CELSR2 CENATAC CERKL CES2 CFAP119 CFAP126 CFAP210 CFAP221 CFAP69 CFAP70 CFAP91 CFD CFTR CHKA CHMP2A CHN2 CHPT1 CHRM4 CHRNB4 CHRNE CHST1 CHURC1 CIMAP1B CIRBP CLCN2 CLDN10 CLDN16 CLDN19 CLDN2 CLHC1 CLIC4 CLK1 CLK4 CLMN CLTRN CMBL CMTM6 COA5 COL11A2 COL21A1 COL28A1 COL7A1 COMMD3 COMTD1 COPZ2 CORO6 CPAMD8 CPE CPLANE2 CPNE7 CPT1B CRACDL CREB3L4 CREBL2 CREBRF CRY2 CRYM CTNNB1 CTPS2 CTSF CTSS CUL7 CYB561D1 CYBA CYP27A1 CYP27B1 CYP39A1 DAB2 DAB2IP DACH1 DAW1 DBP DCTN3 DDIT3 DDO DECR1 DEF6 DEGS2 DENND2A DEPTOR DGAT2 DGKQ DHDH DHRS3 DHX40 DLEC1 DLG2 DMTF1 DNAAF1 DNAAF4 DNAH11 DNAI4 DNAI7 DNAJB13 DNAJC12 DNAJC15 DNAJC22 DNAJC30 DNAL1 DNAL4 DOCK11 DPCD DPP7 DPYD DRC1 DRC2 DRC3 DRC9 DTX3 DTX4 DUSP18 DUSP22 DUSP23 DUSP26 DYNC2I1 DYNC2LI1 DYNLRB2 DYNLT4 DYRK1B DYRK3 EBPL ECH1 ECM2 EFCAB11 EFCAB12 EFCAB6 EFCAB7 EFEMP1 EFHC1 EFNA1 EFNA4 EGF EGFL7 EGFL8 EIF4A2 ELL3 ELMOD2 EML1 EMX2 ENOSF1 ENOX2 ENPP5 EPB41L4A EPHX1 EPHX2 EPOR EPS8L1 EPS8L3 ERBB2 ERGIC3 ERICH5 ERLEC1 ERO1B ETV1 EVA1B EVC EVC2 EVI5L EVL EVPL EXD1 EXD3 EZH1 FABP1 FAM117B FAM131A FAM161B FAM171A2 FAM193B FAM234B FAM78A FARP1 FAXDC2 FBLIM1 FBLN5 FBP1 FBXL15 FBXL2 FBXL4 FBXO15 FBXO2 FBXO25 FBXO32 FBXO8 FBXW9 FCGRT FCHSD1 FCSK FGF1 FGFR3 FGGY FHIT FIBCD1 FIS1 FLOT1 FLYWCH2 FMO5 FNBP1 FOXJ1 FOXO4 FPGT FRAS1 FUCA1 FUOM FUZ FYCO1 GABARAPL1 GABARAPL2 GABBR1 GABRA3 GALK1 GALM GALNS GALNT11 GALNT12 GALNT16 GAMT GANC GARIN5A GCGR GDF9 GGA2 GGH GJB1 GLIS2 GLT8D1 GLTPD2 GNA14 GNB5 GNPTG GOLM2 GOLPH3L GPC4 GPR108 GPT GRAMD1C GRB7 GSTZ1 H2AJ H6PD HABP2 HACD4 HARBI1 HARS2 HAS3 HBP1 HCFC1R1 HDAC11 HDAC5 HEMK1 HERPUD1 HFE HIBADH HINT3 HKDC1 HLF HMGCL HMGCS2 HNF1A HNF4A HNF4G HOGA1 HOMER3 HOMEZ HOXA2 HOXA3 HOXB13 HOXB2 HOXB3 HOXB8 HOXC4 HOXC5 HOXC6 HOXD3 HPGD HSBP1 HSD17B14 HSD17B6 HSD17B8 HSPB1 HTR3B HTR7 HVCN1 HYKK IAH1 ID3 IDNK IDUA IFFO1 IFNE IFT122 IFT172 IFT25 IFT27 IFT38 IFT43 IFT52 IFT56 IFT80 IFT81 IGDCC3 IGF2 IGFBP4 IGFBP7 IL18BP IL1R1 ILDR1 INCA1 INPP5E IQCK IRAK1BP1 IRF9 IRX3 IRX5 ISOC2 ITM2B ITM2C IVNS1ABP IZUMO1 IZUMO4 JARID2 JCHAIN KANSL1L KASH5 KAT2B KATNIP KCNK5 KCP KDM3A KDM7A KHK KIAA0825 KIAA1614 KIAA1755 KIF12 KIF9 KIFC2 KLC3 KLC4 KLF9 KLHL14 KLHL17 KLHL24 KLHL3 KLHL7 KMT5C KRABD3 KRTCAP2 L3MBTL1 LACTB2 LBH LBX2 LDAH LENG8 LGALS2 LGALS4 LHPP LIN7B LMF1 LMNTD2 LOXL3 LPCAT2 LRAT LRGUK LRPAP1 LRRC46 LRRC71 LRRC73 LRRIQ1 LRRK2 LRTOMT LSAMP LTBP2 LY6E MAB21L3 MACROD1 MAGIX MAGT1 MAK MAN1C1 MAN2A2 MAN2C1 MAP1A MAP3K12 MAP4K1 MAP7D2 MAPDA MAPK15 MAPK8IP3 MAPRE3 MAU2 MCCD1 MCOLN1 MDH1B MEAK7 MED31 MEF2B MEIS3 METTL22 MFAP3L MGMT MIB2 MICU2 MIEN1 MLF1 MLXIPL MME MMP14 MMP23B MMRN2 MNS1 MOK MORN1 MORN5 MRPL50 MTARC2 MTERF1 MTFR1L MTSS1 MXD4 MYO1B MYO5C MYO7B MYOZ1 MYRF MZF1 NAPB NAPRT NAT14 NCKAP5L NDRG2 NDUFA2 NDUFAF3 NECAB3 NEDD8 NEIL1 NEK10 NEK11 NEK7 NENF NEO1 NEU3 NFATC4 NHERF4 NICN1 NIPAL3 NIPSNAP1 NIT2 NMB NME7 NMNAT2 NMRK1 NOL4L NOTCH3 NPC2 NPDC1 NPHP4 NPR1 NR1H3 NR1H4 NREP NRL NSMCE1 NSUN7 NT5C2 NTN4 NUBPL NUDT12 NUDT13 NUDT2 NUDT8 NUPR2 NYNRIN OCIAD2 ODAD3 OGT ONECUT1 OPHN1 ORC3 OSCP1 OTUB2 P2RX4 P4HTM PACRGL PAQR5 PARP8 PAX8 PBXIP1 PCBD1 PCGF1 PCMTD2 PCSK4 PCTP PCYOX1L PDCD4 PDE7A PDE9A PDGFC PDGFD PDK4 PDZK1IP1 PEBP4 PELI3 PEMT PEPD PEX10 PEX11B PEX11G PEX3 PEX7 PGAP3 PHC1 PHKA1 PHPT1 PHYHD1 PHYHIPL PIGH PIGL PIGR PIH1D2 PIK3IP1 PIK3R1 PIPOX PITX2 PKDCC PKHD1 PKLR PLA2G6 PLAG1 PLBD2 PLCXD3 PLD3 PLEKHA1 PLEKHA7 PLEKHB1 PLEKHG1 PLEKHS1 PM20D2 PNISR PNPLA7 PNPO PNRC1 PODN POU2AF1 POU2AF3 PPIC PPIL6 PPM1M PPP1R14A PPP1R14D PPP1R16A PPP1R1B PPP1R3C PPP1R3E PPT2 PQBP1 PRAM1 PRDX4 PRKRA PROB1 PROCA1 PROM1 PROSER2 PRPF40B PRR15L PSD PTER PTOV1 PTP4A3 PTS PXMP2 QRFP RAB17 RAB26 RAB36 RALGAPA2 RANBP3L RARRES1 RARS2 RASA2 RASIP1 RASL11A RASSF10 RBM5 RBP4 RBPMS2 RCHY1 RCN3 RDH10 RDH5 REEP5 RENBP REPS2 RERG RETREG3 RFXANK RGL1 RGS11 RGS22 RHBDL1 RHOC RHOT2 RHPN1 RIBC1 RIIAD1 RIMBP2 RIMKLB RIPPLY1 RLBP1 RNASE4 RNASEL RNF123 RNF128 RNF130 RNF212B RNF39 RNF5 RNLS ROM1 ROMO1 ROPN1L RPAIN RPGR RPGRIP1L RPH3AL RPL10A RPL11 RPL15 RPL19 RPL35A RPL9 RPS11 RPS19 RPS3 RPS5 RPS6KL1 RPS7 RPS8 RSBN1 RSPH14 RSPH3 RSPH9 RSRP1 RWDD2B RXRB S100A13 S100A6 S100A8 S100P SACK1E SAMD11 SARAF SAYSD1 SCAND1 SCG3 SCG5 SCNN1B SCP2 SCTR SDSL SEC61A2 SEMA3B SEMA4B SEMA4G SEMA6B SEMA6C SERF2 SERHL2 SERPINF2 SETD9 SFI1 SFTPD SGCE SGSH SH2D3A SHLD2 SHROOM1 SIAE SIDT2 SIRAL1 SIRT3 SIRT7 SLC10A2 SLC12A2 SLC15A2 SLC16A2 SLC16A4 SLC1A7 SLC22A11 SLC22A12 SLC22A2 SLC23A1 SLC25A21 SLC25A23 SLC25A27 SLC25A36 SLC25A42 SLC26A11 SLC27A1 SLC27A3 SLC2A12 SLC2A9 SLC33A2 SLC35E4 SLC37A4 SLC38A3 SLC39A4 SLC41A3 SLC43A2 SLC44A4 SLC46A3 SLC49A4 SLC51B SLC5A1 SLC5A9 SLC6A12 SLC8B1 SLC9A9 SLIT3 SMARCA2 SMARCD3 SMDT1 SMIM14 SMIM20 SMIM3 SMTNL2 SNAPIN SNCG SNN SNX2 SNX32 SORD SPA17 SPAG6 SPARCL1 SPATA17 SPATA24 SPATA6 SPATA6L SPESP1 SPHK1 SPP1 SPRY1 SPSB3 SRCIN1 SSBP2 SSC5D SSR4 ST7L STAT3 STK11IP STMN3 STOM STRIP2 STX19 SUGP2 SULF2 SULT4A1 SUMF2 SUOX SUPT4H1 SWT1 SYNE4 SYNGAP1 SYT11 SYT13 SYTL2 SZT2 TAF9B TASP1 TBC1D4 TBC1D7 TBKBP1 TBXAS1 TCAP TCEA2 TCEANC TCP11 TCP11L2 TCTN2 TEF TEKT1 TEN1 TEP1 TESK2 TEX26 TEX9 TGFBI TGFBR3 THUMPD2 TIGD4 TIGD6 TINAG TKFC TLE2 TM2D2 TM4SF5 TMBIM6 TMC4 TMEM134 TMEM140 TMEM150A TMEM150B TMEM151B TMEM17 TMEM171 TMEM208 TMEM216 TMEM218 TMEM222 TMEM229B TMEM234 TMEM237 TMEM240 TMEM25 TMEM253 TMEM37 TMEM38A TMEM42 TMEM50A TMEM53 TMEM59 TMEM59L TMEM60 TMEM67 TMPRSS12 TMTC4 TMUB2 TNFRSF11A TNFRSF6B TNIP3 TNNI3 TOM1L1 TP53I11 TP53I3 TP53INP1 TPGS1 TPPP TPPP3 TPT1 TRAFD1 TRIB2 TRIL TRIM9 TRMO TRNAU1AP TRPM3 TRPM8 TSC22D3 TSGA10 TSNARE1 TSNAXIP1 TSPAN1 TSPAN31 TSPAN33 TSPAN5 TST TTC22 TTC23L TTC38 TTC8 TUBA8 TXNDC16 TXNIP UBAP1L UBL5 UBXN10 UBXN11 UCKL1 UFSP2 ULK4 UNC119 UNC13B UNC5CL UROS USE1 USH1C USP49 USP54 VILL VLDLR VMO1 VNN1 VPS28 VPS37D VPS9D1 VRK3 VSIG10L VSTM5 VWA2 VWA3A WBP1 WDPCP WDR19 WDR90 WDR93 WSB1 XKR8 XRCC3 YBX2 YIPF1 YJU2B YPEL1 YPEL2 YPEL3 YPEL4 YPEL5 ZBED8 ZBTB25 ZBTB7C ZC2HC1C ZCWPW2 ZDHHC1 ZDHHC15 ZDHHC24 ZFP62 ZKSCAN5 ZKSCAN8 ZMYND10 ZNF140 ZNF180 ZNF189 ZNF2 ZNF214 ZNF263 ZNF287 ZNF304 ZNF329 ZNF331 ZNF333 ZNF35 ZNF354B ZNF383 ZNF395 ZNF397 ZNF428 ZNF467 ZNF513 ZNF527 ZNF572 ZNF575 ZNF582 ZNF606 ZNF667 ZNF688 ZNF699 ZNF782 ZNF789 ZNF790 ZNF81 ZNF821 ZNHIT1 ZRANB3 ZSCAN2 ZSCAN30
Column: mmc5.xlsx-Table_S4-Unnamed_2
Caption: genes with FPKM >1 in at least one sample. Among ∼2,000 DE genes found (**Table S4**)  Table S4. Differential Expression Results for WT and AVL9- or DENND5A-KD Cells, Related to Figure 4

Genes (918): ABCC4 ABHD17C ABHD2 ACACA ACLY ACOT7 ACSL1 ACTG1 ACTN1 ACTR3 ADD2 ADGRE5 ADGRG6 ADRA1B AEN AFG2A AGO2 AGO3 AHNAK AKT3 ALDH18A1 ALDH1L2 ALOX15B ALYREF AMD1 AMOTL2 ANAPC1 ANKLE1 ANKRD1 ANKRD33B ANKRD50 ANKRD52 ANLN ANO4 ANO6 ANXA1 APBB2 AQR ARHGAP11A ARHGAP21 ARHGAP23 ARHGAP26 ARHGAP29 ARHGDIA ARHGEF26 ARMC6 ASAP1 ASNS ASPM ATAD2 ATAD5 ATF3 ATIC ATP10A ATP11C ATP8B1 ATP8B4 AURKA B3GALT5 BAG3 BAIAP2L1 BAMBI BCAT1 BDP1 BEND3 BIRC3 BIRC6 BLM BMP4 BMS1 BRI3BP BRIX1 BTG2 BUB1 BUB1B BYSL C1QBP CABYR CAD CAMSAP1 CAMSAP2 CAMTA1 CAPG CAVIN1 CAVIN3 CBX5 CCDC80 CCL17 CCL2 CCL20 CCM2 CCN1 CCNA2 CCNB3 CCND2 CCNE1 CCNF CCNJ CCNYL1 CCT2 CCT5 CCT8 CD109 CD38 CD40 CD55 CDC20 CDC25A CDC34 CDC42EP1 CDC42EP3 CDC42EP5 CDC45 CDC6 CDCA2 CDCA3 CDCA4 CDCA5 CDCA7L CDCA8 CDH1 CDH3 CDK2AP1 CDK5RAP2 CDK6 CDKN1A CDR2 CDR2L CDT1 CDV3 CENPE CENPH CENPL CENPO CENPP CEP128 CEP170 CEP170B CEP55 CEP72 CFL2 CHAF1A CHAF1B CHEK1 CHST11 CHSY1 CIDEC CIP2A CIT CKAP2L CKAP4 CKAP5 CLDN1 CLSPN COL17A1 COL9A2 CORO1C CPAP CPNE8 CRELD2 CRLF3 CS CSE1L CSF1 CSF2 CSK CSRNP1 CTBS CTDP1 CTH CTPS1 CXCL10 CYCS CYFIP1 CYP51A1 CYRIB DAPK1 DAZAP1 DCK DCLK1 DCLRE1B DDIAS DDIT4 DDX18 DDX21 DDX27 DDX39A DDX46 DDX49 DDX51 DDX60 DENND2C DENND3 DEPDC1 DESI1 DGKD DGKH DHCR24 DHCR7 DHRS2 DHX15 DHX33 DIAPH3 DLAT DLGAP5 DNA2 DNAJC11 DNMT1 DOCK4 DOCK5 DOCK7 DOCK9 DPP9 DPYSL3 DSG2 DSG3 DSP DUSP10 DUSP2 DUSP5 DYNC1H1 E2F3 E2F4 E2F7 E2F8 ECT2 EDIL3 EDN1 EEIG2 EFNB2 EFTUD2 EGFLAM EHD2 EHD4 EIF2B1 EIF3A EIF3B EIF4G1 EIF5B ELAVL1 ELK3 ELL2 ELMO1 EMC1 EME1 ENTREP3 EPB41L2 EPHA2 EPHB2 EPRS1 ERAP2 ERC1 ERI1 ERRFI1 ESM1 ESPL1 ETS1 EVA1C EVI2B EXO1 EXOC6B EZH2 F2R F3 FA2H FABP3 FADS2 FADS3 FANCB FANCD2 FAR1 FAR2 FARSA FASN FAT1 FBXO27 FBXO5 FDFT1 FDPS FEN1 FGF21 FHDC1 FHIP1A FKBP4 FLNA FLT1 FOS FOSB FOSL2 FOXC2 FOXM1 FOXP4 FRK FRMD3 FRMD6 FSCN1 FSTL3 FTSJ3 FUS FXYD5 G3BP1 G6PD GALE GALNT3 GAN GAS1 GAS2L3 GATAD2A GCLM GCN1 GDI2 GEM GEMIN5 GEN1 GINS4 GJB3 GNL2 GPATCH4 GPD1L GPD2 GPR157 GPR68 GPRC5A GPRC5B GRK6 GRWD1 GSPT1 GTSE1 HASPIN HAUS5 HAUS6 HAUS7 HAVCR1 HCFC1 HECW1 HELLS HERC6 HES4 HGH1 HK1 HK2 HLCS HMGA1 HMGCR HMMR HNRNPM HNRNPU HOOK1 HOXB9 HPDL HSPA4 HSPA5 HSPA9 HSPD1 HYCC1 HYOU1 ICAM1 ICE1 IDI1 IDO1 IFIH1 IFRD1 IGF2BP1 IGSF23 IL15RA IL17RD IL1RN IL23A IL33R IL7R ILF3 IMPDH1 INCENP INHBA INSIG1 IQGAP3 IRAK1 IRF1 IRF8 ISG20 ISG20L2 ITGA3 ITGA6 ITPR2 JADE1 JAG1 JCAD JPH1 JUN KCNAB2 KCNK6 KHSRP KIAA0586 KIF11 KIF14 KIF15 KIF18B KIF20A KIF20B KIF22 KIF23 KIF2A KIF2C KIF3C KIF5B KIF5C KIFC1 KLC2 KLF6 KLF7 KLHL25 KNTC1 KPNA4 KPNA6 KPNB1 KREMEN1 KRT14 KRT80 KSR2 LAMA3 LAMC2 LANCL1 LARP1 LARP4 LDLR LETM1 LIF LIFR LIMS2 LIPG LMNA LMNB1 LMO7 LONRF1 LOX LOXL2 LPAR5 LPP LRFN4 LRP8 LRR1 LRRC20 LRRC59 LRRFIP2 LSG1 LSS LTBP1 LUZP1 LYAR MAFG MAP2 MAP2K3 MAP3K9 MAP4 MAP7D1 MAPK6 MARCKSL1 MASTL MBNL1 MBNL3 MCC MCM10 MCM2 MCM3 MCM3AP MCM4 MCM5 MCM6 MDFI MDGA1 MED1 MED22 MELK MFSD2A MICALL1 MID1 MIS18A MKI67 MMS22L MND1 MPHOSPH10 MRM1 MSN MTBP MTCL1 MTFR2 MTHFD1L MTMR2 MTOR MTPN MX2 MYB MYBBP1A MYBL1 MYBL2 MYC MYH9 MYL4 MYO19 MYO1C MYO5A MYZAP N4BP3 NAA15 NAA25 NABP1 NACC2 NAT10 NAV2 NAV3 NCAPD3 NCAPG NCAPG2 NCAPH NCS1 NDC1 NDC80 NDNF NDUFAF4 NEBL NEDD9 NEK2 NETO2 NFKB2 NFKBIA NHSL1 NIN NKAIN1 NKRF NOC2L NOC3L NOC4L NOL10 NOL6 NOL8 NOLC1 NOP14 NOP2 NOP56 NOP58 NOTUM NOX4 NPNT NQO1 NRG1 NSD1 NSUN2 NUCLEOLIN NUDT19 NUFIP1 NUMBL NUP107 NUP155 NUP160 NUP205 NUP50 NUP58 NUP62 NUP85 NUP93 NUP98 NUSAP1 NXN OAS2 OLFM3 ORC1 ORC6 OSBPL11 OSBPL3 P3H1 P4HA2 P4HA3 PA2G4 PABIR2 PABPC4 PAK1 PAK2 PALB2 PALLD PALM2AKAP2 PANX1 PANX2 PARP15 PARPBP PAX9 PCSK6 PCYT1A PDE12 PDE4A PDE4B PDE7B PDGFB PDP2 PEA15 PES1 PFAS PFKFB3 PFKP PHLDA1 PIK3C2B PITPNM2 PITRM1 PKP3 PLA2G3 PLA2G4A PLAGL2 PLEC PLEKHO1 PLK1 PLK2 PLK4 PLXNA4 PMAIP1 PMEPA1 PMP22 PMPCA POLA1 POLA2 POLD1 POLE POLR1A POLR1B POLR1G POLR3A POLR3D PPARD PPARGC1B PPAT PPM1G PPP1R15B PRC1 PRDM1 PREP PRKCH PRMT1 PROCR PRR11 PRRC1 PRRC2C PRSS23 PRTFDC1 PSAT1 PSMD1 PSMD11 PSMD12 PSME3 PTBP1 PTGER2 PTGER4 PTGR1 PTGS2 PTP4A2 PTPN11 PUM3 PUS7L PVR PYCR1 QSER1 RAB31 RACGAP1 RAD18 RAD51 RAD51AP1 RAD54L RAD9A RALA RALGPS2 RAN RANBP1 RANGAP1 RAP1GDS1 RAPGEF1 RAPGEF5 RASSF1 RASSF4 RASSF7 RBM19 RBM28 RBM38 RBMS1 RCC2 RDH13 REL RETSAT REXO4 RFC5 RHBDF2 RHOB RHOBTB3 RHOJ RIMKLA RIOK1 RIPK2 RNASEH2B RND1 RND3 RNF145 RNF19B RNF213 RPUSD3 RRP12 RRP1B RRP7A RRS1 RSAD2 RSL1D1 RSPH6A RTKN2 RTTN S100A14 SACK1D SACS SAMD4A SAMHD1 SAPCD2 SASS6 SCARB1 SCD SCLT1 SEC24D SEMA3C SEMA7A SEPTIN11 SEPTIN6 SERPINB5 SERPINE1 SERPINE2 SETD7 SFN SGMS2 SH2B3 SH3D19 SH3KBP1 SH3PXD2B SHCBP1 SHMT2 SHOX2 SHQ1 SHROOM3 SIX1 SKIL SKP2 SLAMF9 SLC10A3 SLC10A6 SLC16A1 SLC16A14 SLC20A1 SLC23A2 SLC25A19 SLC25A25 SLC25A38 SLC25A41 SLC2A1 SLC2A6 SLC30A9 SLC38A1 SLC39A14 SLC3A2 SLC45A4 SLC4A7 SLC52A3 SLC6A9 SLC7A1 SLC7A11 SLC7A5 SLC7A6 SLCO3A1 SLIT2 SMARCA4 SMARCC1 SMC1A SMC2 SMC4 SNAI1 SNAI2 SNAP29 SNAPC5 SNRPA1 SNX21 SNX25 SOCS2 SOS1 SPC25 SPINK6 SPSB4 SPTAN1 SPTBN1 SRGAP1 SRM SSB ST3GAL1 ST6GALNAC4 STC1 STC2 STIP1 STK10 STK17A STK4 STX11 SUPT16H SUV39H1 SYNCRIP SYNJ2 SYNPO TACC2 TAF4B TAF5L TAGLN2 TANC1 TBX2 TCOF1 TENM4 TENT5B TEX30 TGFB2 THBS1 TIAM1 TICAM1 TICRR TIGAR TIMM44 TIMP3 TINAGL1 TJP1 TK1 TKT TLE1 TLN2 TMEM74 TMTC1 TMTC2 TNFAIP1 TNFAIP2 TNFAIP3 TNK1 TNPO1 TNS4 TOMM40 TONSL TOP2A TP53 TP73 TPM4 TPR TPX2 TRAF3 TRAIP TRANK1 TRIB3 TRIM35 TRIP13 TSC22D2 TTC7A TTK TTL TTLL12 TUBB TUBB4B TUBB6 TXNRD1 TYMS UACA UBA6 UBAP2L UBASH3B UBE2C UBE2QL1 UBE2S UBQLN1 UCK2 UGCG UGT1A6 UHRF1 UNG URB1 URB2 USP24 USP31 USP38 USP43 USP45 UTP15 UTP20 UTRN VANGL1 VARS1 VASH2 VDAC1 VEGFC VGLL3 VIM WDR1 WDR12 WDR3 WDR4 WDR43 WDR46 WDR62 WNT7A XPO1 XPO6 YARS2 YWHAG ZC3H18 ZDHHC13 ZDHHC14 ZDHHC3 ZDHHC7 ZFHX3 ZFP36 ZFP36L2 ZFPM1 ZNF365 ZNF367 ZNF704 ZW10 ZWILCH
Column: mmc5.xlsx-Table_S4-Unnamed_3
Caption: genes with FPKM >1 in at least one sample. Among ∼2,000 DE genes found (**Table S4**)  Table S4. Differential Expression Results for WT and AVL9- or DENND5A-KD Cells, Related to Figure 4

Paper: PMC7567049 (part 2 of 8)
